Paper: PMC3868543
Gene lists read by software from the paper's tables and supplementary files (Rummagene). Names were converted to human gene symbols, whatever the organism studied; row order is not kept.

Column: pgen.1003997.s017.xlsx-Sheet1-Table_S7_ENDEAVOUR_results_on_213_genes
Caption: **Table S7**  ENDEAVOUR results on 213 genes.(XLSX)  Click here for additional data file
Genes (169): ABCA7, ADGRG1, AGER, AKAP8, AKAP8L, AKNA, ANKRD11, ANKRD24, ANKRD26, APC, ARL8B, ASB15, AZIN1, B3GALNT1, BAHCC1, BICD2, BIN1, BRF1, CAPG, CCDC186, CCDC191, CDC27, CDH23, CDKN1B, CHD8, CIC, CLDN16, CLPP, CLSTN3, CNOT10, COG3, COXFA4L2, CPAMD8, CTCF, CTRC, DAPK3, DENND5A, DGCR2, DMPK, DNAH2, DOCK2, DOT1L, DUOX2, DUSP7, DYM, DYNC1I2, E2F7, EFEMP1, EHMT1, ESRRG, FAM111B, FAT3, FBXW12, FILIP1, FOXJ2, GART, GBE1, GNB5, H3-3A, HADHA, HAUS6, HPS6, IDUA, IFT122, IGSF22, INO80, IRF2BPL, KDM2B, KIF21B, KLRC1, KNDC1, KPNA1, KPNA3, KRT1, KRT76, KRT83, LENG8, MAML3, MAN2A2, MAP2K3, MAPK10, MAST4, MCCC1, MEGF6, MEMO1, MMUT, MRC2, MSH3, MUC16, MYH2, MYO7B, MYPN, MZF1, NAT10, NCAPG, NCK2, NCOA2, NFKB2, NIPSNAP3A, NIT2, NVL, OBSCN, PCDH9, PCNT, PCNX3, PGLYRP3, PHF14, PIK3CD, PITRM1, PLD1, PLEC, PLEKHO1, PLOD3, PON2, PRKDC, PSAP, PTK2B, PTPRE, PUM1, PYHIN1, RAD18, RFESD, RNF213, RNGTT, RPL9, RYK, SAFB2, SART3, SERPINB2, SLC16A3, SLC22A1, SLC35H1, SLC6A5, SORBS2, SRRM2, STAT5B, TAAR2, TAPBPL, TBC1D8B, TECTB, TEX2, TGS1, TNRC18, TONSL, TP53I13, TPPP2, TRAPPC14, TRPM2, TTC24, TTC28, TTC7A, TTN, UBR4, UCHL5, UNC45B, UQCRC1, USH1C, USP9Y, VPS13B, WDR26, WDR27, YPEL2, YTHDF2, ZBTB11, ZMYM2, ZNF230, ZNF707, ZSCAN18, ZZEF1

Column: pgen.1003997.s017.xlsx-Sheet1-Unnamed_1
Caption: **Table S7**  ENDEAVOUR results on 213 genes.(XLSX)  Click here for additional data file
Genes (191): ABCA7, ADGRG1, AGER, AKAP8, AKAP8L, AKNA, ANKHD1, ANKRD11, ANKRD24, ANKRD26, AP3S2, APC, ARL8B, ARPIN, ASB15, ATAD3A, AZIN1, B3GALNT1, BICD2, BIN1, BRF1, CAPG, CARMIL2, CCDC186, CCDC191, CDC27, CDH23, CDKN1B, CHD8, CIC, CLDN16, CLPP, CLSTN3, CNOT10, COG3, COXFA4L2, CPAMD8, CSNK2A1, CTCF, CTRC, DAPK3, DDX60, DENND5A, DGCR2, DMPK, DNAH2, DOCK2, DOT1L, DUOX2, DUSP7, DYM, DYNC1I2, E2F7, EFEMP1, EHMT1, ESRRG, FAM111B, FAT1, FAT3, FBRSL1, FBXW12, FHIP1A, FILIP1, FOXJ2, GART, GBE1, GNB5, H3-3A, HADHA, HAUS6, HEATR6, HPS6, IDUA, IFT122, IGSF22, INO80, IRF2BPL, KDM2B, KIF21B, KLRC1, KNDC1, KPNA1, KPNA3, KRT1, KRT76, KRT83, LENG8, MAML3, MAN2A2, MAP2K3, MAPK10, MAST4, MCCC1, MDP1, MEGF6, MEMO1, MMUT, MOGS, MPRIP, MRC2, MSH3, MUC16, MYH2, MYO7B, MYPN, MZF1, N4BP2L1, NAT10, NCAPG, NCK2, NCOA2, NFKB2, NIPSNAP3A, NIT2, NVL, OBSCN, OR52B4, PCDH9, PCNT, PCNX3, PDS5A, PEBP4, PGLYRP3, PHF14, PIK3CD, PITRM1, PLD1, PLEC, PLEKHO1, PLOD3, PON2, PSAP, PSMB11, PTK2B, PTPRE, PUM1, PYHIN1, RAD18, RBM45, RFESD, RNF213, RNGTT, RYK, SAFB2, SART3, SERPINB2, SLC16A3, SLC22A1, SLC35H1, SLC6A5, SORBS2, SRRM2, SRRT, STAT5B, TAAR2, TAPBPL, TBC1D8B, TECTB, TEX2, TGS1, TMEM120B, TONSL, TP53I13, TPPP2, TRANK1, TRAPPC14, TRMT2A, TRPM2, TTC24, TTC28, TTC7A, TTLL3, TTN, UBR4, UCHL5, UNC45B, UQCRC1, USH1C, USP9Y, VPS13B, WDR26, WDR27, YPEL2, YTHDF2, ZBTB11, ZMYM2, ZNF230, ZNF707, ZNF862, ZSCAN18, ZZEF1

Column: pgen.1003997.s019.xlsx-Sheet1-Unnamed_21
Caption: **Table S9**  Fusions detected in 49 samples and the Thymus.(XLSX)  Click here for additional data file
Genes (149): ABLIM1, ADD3, ALDOA, ANAPC1, ANP32A, ANP32B, ARL6IP1, ARMC12, ASCC1, ASMTL, B2M, B4GALT3, BCL7A, C1QTNF3, CATSPERZ, CBFB, CCDC88A, CDKN2A, CELA1, CERS6, CHRM3, CLINT1, CSN1S1, CTBP1, CXorf49B, DCTN1, DDX11, DEFA1B, DTX1, DYRK1A, EEF1A1, EEF1G, EEF2, EIF4G3, EIF5A, ETV6, EXOC6, FARSB, FBXO25, GAPDH, GATD3, GPR137, GREB1, GTF3C3, GUK1, H1-10, HARS1, HIF1A, HLA-C, HMGB2, HNRNPA1, HNRNPA2B1, HNRNPA3, HNRNPC, HNRNPH3, HUWE1, IKZF1, IL7R, IL9R, IRF2BP2, IRF8, JPT2, KANSL1, KCNK17, KIAA2012, KLF13, KLF16, KMT2A, L3MBTL3, LETM1, LRRC37B, LSP1, LSS, MAEA, MAP2K3, MCF2L2, MCTP1, MGAT4A, MGAT5, MIPOL1, MISFA, MOB1B, MTA3, MTAP, MTR, MXI1, NABP2, NAP1L1, NFIX, NLRP6, NOTCH1, NPM1, NRL, NUCLEOLIN, NUP214, NUP62, NUP98, OAZ1, OPHN1, PAGE2B, PCMTD1, PFKFB3, PHGDH, PICALM, PIEZO1, PLIN3, PPP2R5A, PRKCSH, PSIP1, PTEN, PTMA, REX1BD, RIC3, RIPOR2, RTN4, S100A8, SCN2A, SGCA, SHANK3, SHC1, SLC17A9, SLC25A42, SLC39A11, SLCO5A1, SMUG1, SNAPC3, SSBP2, STAG2, STAT5B, STIL, TAL1, TM9SF3, TMEM175, TMPO, TP53, TPM3, TPT1, TUBA1B, UBB, UQCRC1, VPS26C, XG, XPNPEP3, YPEL5, YTHDF1, ZNF219, ZNF277, ZNF322, ZSCAN25

Column: pgen.1003997.s019.xlsx-Sheet1-Unnamed_22
Caption: **Table S9**  Fusions detected in 49 samples and the Thymus.(XLSX)  Click here for additional data file
Genes (136): ABCA13, ABHD2, ABL1, ABLIM1, ACR, ACTB, ADD3, ALAS2, ANP32B, APRT, ARF1, ARL17A, ATAD3A, BAIAP2L1, BCL7A, BHLHE23, BIN2, BLMH, CALR, CBX7, CCT8, CD27, CD53, CDK6, CLEC11A, CNOT10, COG1, CRAMP1, CTBP1, CXCR4, CYP3A5, CYP3A7, DEFA1, DMRTA1, DTWD2, DTYMK, DYRK1A, E2F6, EEF1A1, EGLN3, EPHB6, FER, FKBP5, FOXO4, GPC4, GPR39, GRSF1, GSE1, HFM1, HHEX, HLA-B, HMGB2, HMGN2, HNRNPC, HTR1D, IL9R, IRF2BP2, JAK2, KATNAL1, KCNJ6, KCNQ2, KIF6, KMT2A, LGALS8, LMO3, MAFG, MEF2C, MEMO1, MINPP1, MLLT10, MXI1, MYL11, NACC1, NCOA2, NSD2, NUCLEOLIN, NUP98, NUSAP1, OAZ1, ODF2L, OOEP, P2RY8, PCBD2, PCBP2, PGGHG, PHF20, PLIN3, PLPP4, PPP1R9B, PPP2R5A, PRKAR1B, PRKCQ, PSIP1, PTGER3, PTMA, PTPRK, RALY, RHOT1, RNF126, RNLS, S100A8, SAP30, SCN9A, SH3D19, SLC25A6, SLC26A6, SLC4A5, SLC9A9, SMAD2, SMARCC2, SPON2, SRGAP2B, STAT3, STEAP1B, STIL, STIP1, SULT1E1, TAL1, TAOK3, TCFL5, THYN1, TLX1, TMEM255B, TMEM59L, TNNT3, TNRC6B, TPM3, TRIP11, TYW1, UEVLD, YBEY, ZC3H12B, ZC3H6, ZNF219, ZNF445, ZNRF2

Column: pgen.1003997.s019.xlsx-Sheet1-Unnamed_31
Caption: **Table S9**  Fusions detected in 49 samples and the Thymus.(XLSX)  Click here for additional data file
Genes (151): ABLIM1, ADD3, ALDOA, ANAPC1, ANP32A, ANP32B, ARL6IP1, ARMC12, ASCC1, ASMTL, B2M, B4GALT3, BCL7A, C1QTNF3, CATSPERZ, CBFB, CCDC88A, CDKN2A, CELA1, CERS6, CHRM3, CLINT1, CSN1S1, CTBP1, CXorf49B, DCTN1, DDX11, DEFA1B, DTX1, DYRK1A, EEF1A1, EEF1G, EEF2, EIF4G3, EIF5A, ETV6, EXOC6, FARSB, FBXO25, GAPDH, GATD3, GPR137, GREB1, GTF3C3, GUK1, H1-10, HARS1, HIF1A, HLA-C, HMGB2, HNRNPA1, HNRNPA2B1, HNRNPA3, HNRNPC, HNRNPH3, HUWE1, IKZF1, IL7R, IL9R, IRF2BP2, IRF8, KANSL1, KCNK17, KLF13, KLF16, KMT2A, L3MBTL3, LETM1, LOC102724971, LRRC37B, LSP1, LSS, MAEA, MAP2K3, MCF2L2, MCTP1, MGAT4A, MGAT5, MIPOL1, MOB1B, MTA3, MTAP, MTR, MXI1, NABP2, NAP1L1, NBPF8, NFIX, NLRP6, NOTCH1, NPM1, NRL, NUCLEOLIN, NUP214, NUP62, NUP98, OAZ1, OPHN1, PAGE2B, PCMTD1, PFKFB3, PHGDH, PICALM, PIEZO1, PLIN3, PPP2R5A, PRKCSH, PSIP1, PTEN, PTMA, REX1BD, RIC3, RIPOR2, RTN4, S100A8, SCN2A, SEC22B, SGCA, SHANK3, SHC1, SLC17A9, SLC25A42, SLC39A11, SLCO5A1, SMUG1, SNAPC3, SRGAP2, SSBP2, STAG2, STAT5B, STIL, TAL1, TM9SF3, TMEM175, TMPO, TP53, TPM3, TPT1, TUBA1B, UBB, UHRF1, UQCRC1, VPS26C, XG, XPNPEP3, YPEL5, YTHDF1, ZNF219, ZNF277, ZNF322, ZSCAN25

Column: pgen.1003997.s019.xlsx-Sheet1-Unnamed_32
Caption: **Table S9**  Fusions detected in 49 samples and the Thymus.(XLSX)  Click here for additional data file
Genes (139): ABCA13, ABHD2, ABL1, ABLIM1, ACR, ACTB, ADD3, ALAS2, ANP32B, APRT, ARF1, ARL17A, ATAD3A, BCL7A, BHLHE23, BIN2, BLMH, CALR, CBX7, CCT8, CD27, CD53, CDK6, CLEC11A, CNOT10, COG1, CRAMP1, CTBP1, CXCR4, CYP3A5, CYP3A7, DEFA1, DMRTA1, DTWD2, DTYMK, DYRK1A, E2F6, EEF1A1, EGLN3, EPHB6, FER, FKBP5, FOXO4, GPC4, GPR39, GRSF1, GSE1, HFM1, HHEX, HLA-B, HMGB2, HMGN2, HNRNPC, HTR1D, IL9R, IRF2BP2, JAK2, KATNAL1, KCNJ6, KCNQ2, KIF6, KMT2A, LGALS8, LMO3, MAFG, MEF2C, MEMO1, MINPP1, MLLT10, MXI1, MYL11, NACC1, NBPF15, NCOA2, NSD2, NUCLEOLIN, NUP98, NUSAP1, OAZ1, ODF2L, OOEP, OR11H12, P2RY8, PCBD2, PCBP2, PGGHG, PHF20, PLIN3, PLPP4, PPP1R9B, PPP2R5A, PRKAR1B, PRKCQ, PSIP1, PTGER3, PTMA, PTPRK, RALY, RHOT1, RNF126, RNLS, S100A8, SAP30, SCN9A, SH3D19, SLC25A6, SLC26A6, SLC4A5, SLC9A9, SMAD2, SMARCC2, SPON2, SRGAP2, SRGAP2B, STAT3, STIL, STIP1, SULT1E1, TAL1, TAOK3, TBC1D3F, TCFL5, THYN1, TLX1, TMEM255B, TMEM59L, TNNT3, TNRC6B, TPM3, TRIP11, TYW1, UEVLD, UHRF1, YBEY, ZC3H12B, ZC3H6, ZNF219, ZNF445, ZNRF2

Column: pgen.1003997.s018.xlsx-Sheet1-Unnamed_2
Caption: **Table S8**  ATEs identified in known T-ALL drivers.(XLSX)  Click here for additional data file
Genes (10): BCL11B, FLT3, IL7R, LCK, MYB, RPL10, RUNX1, SETD2, SUZ12, TAL1

Column: pgen.1003997.s015.xlsx-Sheet1-Unnamed_4
Caption: **Table S5**  Mutations detected in 213 genes.(XLSX)  Click here for additional data file
Genes (211): ABCA7, ADGRG1, AGER, AKAP8, AKAP8L, AKNA, ANKHD1, ANKRD11, ANKRD24, ANKRD26, AP5Z1, APC, ARL8B, ASB15, ATAD3C, AZIN1, B3GALNT1, BCL11B, BICD2, BIN1, BRF1, CAPG, CARMIL2, CCDC186, CCDC191, CDC27, CDH23, CDKN1B, CHD8, CIC, CLDN16, CLPP, CLSTN3, CNOT10, CNOT3, COG3, COXFA4L2, CPAMD8, CSNK2A1, CTCF, CTRC, DAPK3, DDX60, DENND5A, DGCR2, DMPK, DNAH2, DNM2, DOCK2, DOT1L, DUOX2, DUSP7, DYM, DYNC1I2, E2F7, EED, EFEMP1, EHMT1, ESRRG, FAM111B, FAT1, FAT3, FBRSL1, FBXW12, FBXW7, FHIP1A, FILIP1, FOXJ2, GART, GATA3, GBE1, GNB5, H3-3A, HADHA, HAUS6, HEATR6, HPS6, IDUA, IFT122, IGSF22, IL7R, INO80, IRF2BPL, JAK1, JAK3, KDM2B, KIF21B, KLRC1, KMT2A, KNDC1, KPNA1, KPNA3, KRAS, KRT1, KRT76, KRT83, LENG8, MAML3, MAN2A2, MAP2K3, MAPK10, MAST4, MCCC1, MDP1, MEGF6, MEMO1, MMUT, MOGS, MPRIP, MRC2, MSH3, MUC16, MYH2, MYO7B, MYPN, MZF1, N4BP2L1, NAT10, NCAPG, NCK2, NCOA2, NF1, NFKB2, NIPSNAP3A, NIT2, NOTCH1, NRAS, NVL, OBSCN, OR52B4, PCDH9, PCNT, PCNX3, PDS5A, PEBP4, PGLYRP3, PHF14, PHF6, PIK3CD, PITRM1, PLD1, PLEC, PLEKHO1, PLOD3, PON2, PRKDC, PSAP, PSMB11, PTEN, PTK2B, PTPRE, PUM1, PYHIN1, RAD18, RBM45, RFESD, RNF213, RNGTT, RPL10, RPL9, RYK, SAFB2, SART3, SERPINB2, SETD2, SLC16A3, SLC22A1, SLC35H1, SLC6A5, SORBS2, SRRM2, SRRT, STAT5B, TAAR2, TAPBPL, TBC1D8B, TECTB, TEX2, TGS1, TMEM120B, TNRC18, TONSL, TP53I13, TPPP2, TRANK1, TRAPPC14, TRMT2A, TRPM2, TTC24, TTC28, TTC7A, TTLL3, TTN, UBR4, UCHL5, UNC45B, UQCRC1, USH1C, USP9Y, VPS13B, WDR26, WDR27, YPEL2, YTHDF2, ZBTB11, ZMYM2, ZNF230, ZNF707, ZNF862, ZSCAN18, ZZEF1

Column: pgen.1003997.s022.xlsx-Sheet1-Table_S12_Novel_Fusion_Transcript_validated_by_RT-PCR_and_Sanger_sequencing
Caption: and validation of the novel candidate fusion transcripts are reported in Tables S9 and **S12**  Novel Fusion Transcript validated by RT-PCR and Sanger sequencing.(XLSX)  Click here for additional data file
Genes (43): ASCC1, B4GALT3, CDK6, CDKN2A, CLINT1, CTSC, DDX3X, DEFA1B, DPY19L1, EEF1G, FARSB, FUS, GREB1, GUK1, HNRNPC, IKZF1, IKZF2, IL7R, JAK2, KANSL1, KCNK17, L3MBTL3, MGAT4A, MGAT5, MLLT10, MT-ND4, MYB, NLRP6, NUP214, NUP98, OAZ1, PAGE2B, PCMTD1, PLAG1, PSIP1, RIC3, RPL10, SGCA, SSBP2, STAT5B, UGCG, ZEB1, ZNF219

Column: pgen.1003997.s022.xlsx-Sheet1-Unnamed_1
Genes (37): ABCA13, ABL1, AHI1, ALAS2, ARF1, ARL17A, BMI1, CD53, CDK6, CXCR4, DDX3X, E2F6, FER, GPR39, HNRNPC, HOXA11, KIF6, MAFG, MEF2C, MLLT10, MT-CO2, MT-ND1, NKX2-3, NLRP6, NUP98, OOEP, PPP1R9B, PRKAR1B, PSIP1, PTPRK, RAB38, RNF126, SET, STAT3, TPM3, ZNF219, ZNRF2

Column: pgen.1003997.s014.xlsx-Sheet1-Unnamed_1
Caption: **Table S4**  Validated INDELs from the Exome-seq.(XLSX)  Click here for additional data file
Genes (9): CT47B1, HMCN1, KDM6A, NOTCH1, PHF6, PTEN, UNC5D, USP9X, WT1
